Gene lists read by software from the paper's tables and supplementary files (Rummagene). Names were converted to human gene symbols, whatever the organism studied; row order is not kept.

Genes (6): IL6, IL17A, IL2, IL9, IL18, CXCL8
Column: biomolecules-14-01291.nxml-Table_1-Cytokine

Paper: PMC11506677
